Paper: PMC4604992
Source: Rummagene, which extracts columns of genes from supplementary tables. Genes are given as human symbols even where the study used another organism, and not in the table's order.

Column: 12711_2015_158_MOESM4_ESM.xlsx-Gene_location-Unnamed_4
Genes (9): ATXN3, B4GALNT1, DUSP10, LLGL2, LRP1, OGFRL1, RELCH, SLC16A4, SULF1

Column: 12711_2015_158_MOESM4_ESM.xlsx-Gene_location-Unnamed_5
Genes (5): NDUFB1, PIP4K2C, RBM15, SLCO5A1, TSEN54

Column: 12711_2015_158_MOESM4_ESM.xlsx-Gene_location-Unnamed_6
Genes (6): CASKIN2, CPSF2, DTX3, KCNC4, STAT6, TNFRSF11A

Column: 12711_2015_158_MOESM4_ESM.xlsx-Gene_location-Unnamed_7
Genes (7): ARHGEF25, NAB2, PHLPP1, PRDM14, SLC24A4, SLC6A17, TMEM94

Column: 12711_2015_158_MOESM4_ESM.xlsx-Gene_location-Unnamed_8
Genes (5): BCL2, GRB2, NCOA2, NEMP1, UBL4B

Column: 12711_2015_158_MOESM4_ESM.xlsx-Gene_location-Unnamed_9
Genes (6): ALX3, KDSR, KIF5A, MYO1A, SLC25A19, TRAM1

Column: 12711_2015_158_MOESM4_ESM.xlsx-Gene_location-Unnamed_10
Genes (5): DCTN2, LACTB2, MIF4GD, STRIP1, TAC3

Column: 12711_2015_158_MOESM4_ESM.xlsx-Gene_location-Unnamed_11
Genes (5): AHCYL1, MBD6, MRPS7, XKR9, ZBTB39

Column: 12711_2015_158_MOESM4_ESM.xlsx-full_gene_list-GALGT
Genes (114): ACKR5, AHCYL1, ALX3, ANKRD52, APOF, ARHGAP9, ARHGEF25, ARMC7, ATP5F1B, ATP5PD, ATXN3, BAZ2A, BCL2, CASKIN2, CDK2, CDR2L, CNPY2, COQ10A, COXFA4L2, CPSF2, CS, DCTN2, DDIT3, DGKA, DNAJC14, DTX3, DUSP10, ERBB3, ESYT1, EYA1, GGA3, GLI1, GLS2, GRB2, HID1, HSD17B6, IKZF4, IL23A, INHBC, INHBE, JPT1, KCNC4, KCTD2, KDSR, KIF5A, LACTB2, LLGL2, LRP1, MBD6, MIF4GD, MIP, MMP19, MRPL58, MRPS7, MYL6, MYL6B, MYO1A, NAB2, NABP2, NACA, NCOA2, NDUFB1, NEMP1, NT5C, NUP85, NXPH4, OGFRL1, ORMDL2, PA2G4, PAN2, PHLPP1, PIP4K2C, PMEL, PRDM14, PRIM1, PTGES3, PYM1, R3HDM2, RAB5B, RBM15, RBMS2, RDH16, RELCH, RNF41, RPS26, SARNP, SDR9C7, SHMT2, SLC16A4, SLC16A5, SLC24A4, SLC25A19, SLC39A5, SLC6A17, SLCO5A1, SMARCC2, SPRYD4, STAC3, STAT2, STAT6, STRIP1, SULF1, SUMO2, SUOX, TAC3, TIMELESS, TMEM94, TNFRSF11A, TRAM1, TSEN54, UBL4B, XKR9, ZBTB39, ZC3H10
